Source: Rummagene, which extracts columns of genes from supplementary tables. Genes are given as human symbols even where the study used another organism, and not in the table's order.

Genes (24): ABI2, ACSM6, CACNA2D3, DMP1, DNAH5, ENOX1, KCNH5, LRRC18, MACROD2, MAGI2, MOXD1, MPRIP, NAB1, NUMB, PCSK2, PRP4K, RNF157, SHLD1, TMEM132B, TRPM1, TXNL1, UTP20, VEPH1, ZMAT4
Column: 1471-2350-8-S1-S4.nxml--Unnamed_8
Caption: array that were in or nearby (within 60 kb of) the gene. In Table **4**  SNPs in or near previously reported candidate genes for coronary heart disease or subclinical atherosclerosis for multivariable-adjusted SCA phenotypes: SNPs with p < 0.01 in GEE or FBAT analyses, or p < 0.05 in both GEE and FBAT analysesCCR5FGBESR1IL6NOS3TNFRSF11ADMCD44CCL2

Genes (9): ATP8A2, CAMTA1, CSMD3, EFNA5, MYO1D, NUMB, PCSK2, SIRPB2, UTP20
Column: 1471-2350-8-S1-S4.nxml--Gene_symbol

Genes (8): ADM, CCL2, CCR5, CD44, ESR1, FGB, IL6, NOS3
Column: 1471-2350-8-S1-S4.nxml--Gene

Paper: PMC1995605
